Paper: PMC10598248 (part 1 of 2)
Source: Rummagene, which extracts columns of genes from supplementary tables. Genes are given as human symbols even where the study used another organism, and not in the table's order.

Column: CNR2-6-e1886-s001.xlsx-Supplementary_Table_1-Supplementary_Table_1_Expression_patterns_and_siRNAs_used_for_shortlisted_RBPs
Caption: Waltham, Massachusetts, USA were selected to target different parts of the mRNA (Supplementary Table **1**)  Supplementary Table 1 Expression patterns and siRNAs used for shortlisted RBPs. Supplementary Table 2. RBPs present in datasets utilized in the study. Supplementary Table 3. RBPs significantly differentially expressed between sample types in the datasets used utilized in this study. Supplementary Table 4. The 20 annotation clusters with highest enrichment score in pathway analysis of RBPs that are altered in primary prostate cancer. Supplementary Table 5. The 20 annotation clusters with highest enrichment score in pathway analysis of RBPs that are altered in advanced prostate cancer  Click here for additional data file
Genes (12): DDX6 EIF4A3 EIF5A HNRNPH2 LRRC47 NOL3 NVL PABPN1 PUS1 RPLP2 RRP9 SLTM

Column: CNR2-6-e1886-s001.xlsx-Supplementary_Table_2-Supplementary_Table_2_RBPs_present_in_datasets_utilized_in_the_study
Genes (789): AAR2 AARS1 AARSD1 AATF ABCE1 ABCF1 ACAA2 ACIN1 ACO1 ACTN4 ADAR ADD1 ADK AGFG1 AGO1 AHNAK AIMP1 AIMP2 AKAP8 ALDH18A1 ALDH6A1 ALYREF ANG ANXA2 APEH APEX1 API5 ARCN1 ARL6IP4 ASCC3 ASS1 ATP5F1A ATP5F1C ATXN2 AUH AZGP1 BAZ2A BCCIP BCLAF1 BRIX1 BST2 BTF3 BZW1 BZW2 C11orf68 C1QBP C1orf35 C4BPA CALR CANX CAPRIN1 CARHSP1 CARS1 CARS2 CAST CAVIN1 CCAR1 CCAR2 CCDC124 CCDC47 CCDC86 CCT4 CCT6A CD2BP2 CDC42EP4 CDC5L CDK9 CEBPZ CELF1 CHD3 CHERP CHTOP CIRBP CISD2 CKAP4 CLNS1A CNBP CNOT1 CNOT11 CNOT9 CNP COA6 COL14A1 CORO1A CPNE3 CPSF2 CPSF6 CPSF7 CRKL CRNKL1 CRYZ CSDE1 CSRP1 CSTB CSTF2 CTNNA1 DAP3 DARS1 DARS2 DAZAP1 DCD DCN DCP1A DCPS DDX1 DDX17 DDX19A DDX21 DDX24 DDX27 DDX39A DDX39B DDX3X DDX42 DDX46 DDX47 DDX5 DDX54 DDX6 DEK DENR DHX15 DHX16 DHX30 DHX36 DHX38 DHX40 DHX8 DHX9 DIAPH1 DKC1 DNAJC17 DNMT1 DRG1 DRG2 DSP DUS1L DUT DYNC1H1 DYNC1LI1 DYNLL1 EARS2 EBNA1BP2 EDC4 EDF1 EEF1A1 EEF1A2 EEF1B2 EEF1D EEF1E1 EEF1G EEF2 EEFSEC EFTUD2 EIF1 EIF1AX EIF2A EIF2AK2 EIF2B1 EIF2B5 EIF2S1 EIF2S2 EIF2S3 EIF3A EIF3B EIF3CL EIF3D EIF3E EIF3G EIF3H EIF3I EIF3J EIF3K EIF3L EIF3M EIF4A1 EIF4A2 EIF4A3 EIF4B EIF4E EIF4G1 EIF4G2 EIF4H EIF5 EIF5A EIF5B EIF6 ELAC2 ELAPOR1 ELAVL1 ENO1 EPRS1 ETF1 EWSR1 EXOSC1 EXOSC10 EXOSC2 EXOSC4 EXOSC6 EXOSC7 EZR FAM120A FARSA FARSB FASN FAU FBL FDPS FIP1L1 FKBP3 FKBP4 FLNA FLYWCH2 FMR1 FSCN1 FTO FTSJ3 FUBP1 FUBP3 FUS FXR1 FXR2 G3BP1 G3BP2 GANAB GAPDH GAR1 GARS1 GEMIN5 GEMIN8 GFM1 GFM2 GLRX3 GNL2 GOLGB1 GRB2 GRN GRSF1 GRWD1 GSPT1 GTPBP1 GTPBP10 H1-0 H1-2 H1-5 HADHB HARS1 HDGF HDLBP HINT3 HMGB1 HMGB2 HNRNPA0 HNRNPA1 HNRNPA2B1 HNRNPA3 HNRNPAB HNRNPC HNRNPD HNRNPDL HNRNPF HNRNPH1 HNRNPH2 HNRNPH3 HNRNPK HNRNPL HNRNPM HNRNPR HNRNPU HNRNPUL1 HNRNPUL2 HSP90AA1 HSP90AB1 HSPA1B HSPA8 HSPA9 HSPB1 HSPD1 HSPE1 HUWE1 IARS1 IARS2 IGF2BP2 IGF2BP3 ILF2 ILF3 IMMT IMPDH1 INTS1 INTS3 IPO4 IPO5 IPO7 IPO9 KARS1 KGD4 KHDRBS1 KHSRP KPNB1 KRT18 KTN1 LARP1 LARP4 LARP4B LARS1 LARS2 LGALS1 LGALS3 LONP1 LRP1 LRPPRC LRRC47 LRRC59 LRRFIP1 LRRFIP2 LSG1 LSM12 LSM14A LSM2 LSM3 LSM4 LSM5 LSM7 LTA4H LUC7L2 LUC7L3 LYAR MAGOH MAGOHB MAP4 MARK2 MARS1 MARS2 MATR3 MBNL1 MCTS1 MDH2 MECP2 METAP2 MRPL1 MRPL10 MRPL11 MRPL12 MRPL13 MRPL14 MRPL15 MRPL16 MRPL18 MRPL19 MRPL21 MRPL23 MRPL24 MRPL28 MRPL3 MRPL37 MRPL38 MRPL39 MRPL4 MRPL41 MRPL44 MRPL46 MRPL47 MRPL49 MRPL53 MRPL55 MRPL58 MRPL9 MRPS11 MRPS14 MRPS17 MRPS18A MRPS22 MRPS23 MRPS27 MRPS28 MRPS30 MRPS31 MRPS34 MRPS35 MRPS5 MRPS6 MRPS7 MRPS9 MRRF MSI2 MTDH MTREX MYBBP1A MYEF2 NAA15 NAP1L4 NARS1 NAT10 NCBP1 NME1 NOC2L NOC4L NOL3 NOL6 NOL9 NOLC1 NONO NOP2 NOP56 NOP58 NOP9 NPM1 NPM3 NQO1 NSA2 NSUN2 NSUN5 NUCLEOLIN NUDT21 NUFIP2 NUP153 NUP35 NUTF2 NVL OAS2 OAS3 P4HB PA2G4 PABPC1 PABPC4 PABPN1 PAIP1 PAIP2 PARK7 PARP1 PCBP1 PCBP2 PDCD11 PDCD4 PDE12 PDIA3 PDIA4 PEBP1 PES1 PHAX PHF5A PKM PKN2 PLEC PLRG1 PNN PNPT1 POLDIP3 POLR2A POLR2H POLR2I PPIA PPIB PPIH PPIL3 PPP1R8 PRDX1 PRKDC PRKRA PRORP PRP4K PRPF19 PRPF31 PRPF4 PRPF40A PRPF6 PRPF8 PRRC2C PSIP1 PSMA1 PSMA6 PSMC1 PSMD4 PSPC1 PTBP1 PTCD3 PTGES3 PTPN1 PTRH1 PTRH2 PTRHD1 PUF60 PUM3 PURA PURB PYM1 QTRT1 RACK1 RAE1 RALY RAN RANBP2 RANBP6 RARS1 RBM10 RBM12 RBM14 RBM17 RBM27 RBM3 RBM39 RBM4 RBM42 RBM47 RBM8A RBMX RCC2 RDX RECQL REXO2 RIDA RNASE2 RNASE3 RNASE4 RNASET2 RNH1 RNMT RNPS1 RO60 RPF2 RPL10 RPL10A RPL11 RPL12 RPL13 RPL13A RPL14 RPL15 RPL17 RPL18 RPL18A RPL19 RPL21 RPL22 RPL23 RPL23A RPL24 RPL26 RPL27 RPL27A RPL28 RPL29 RPL3 RPL30 RPL31 RPL32 RPL35 RPL35A RPL36 RPL36AL RPL37A RPL38 RPL39 RPL4 RPL5 RPL6 RPL7 RPL7A RPL8 RPL9 RPLP0 RPLP1 RPLP2 RPN1 RPP25L RPP30 RPP38 RPS10 RPS11 RPS12 RPS13 RPS14 RPS15 RPS15A RPS16 RPS17 RPS18 RPS19 RPS2 RPS20 RPS21 RPS23 RPS24 RPS25 RPS26 RPS27 RPS27A RPS28 RPS29 RPS3 RPS3A RPS4X RPS4Y1 RPS5 RPS6 RPS7 RPS8 RPS9 RPSA RRBP1 RRP1 RRP12 RRP9 RRS1 RSL1D1 RTCA RTCB RTF1 RTN4 RTRAF RUVBL1 RUVBL2 S100A16 S100A4 SAFB SAMHD1 SARNP SART1 SART3 SBDS SEC23IP SEC61B SEC63 SERBP1 SERPINH1 SF1 SF3A1 SF3A2 SF3A3 SF3B1 SF3B2 SF3B3 SF3B4 SF3B5 SFPQ SKIC8 SLC16A3 SLC25A5 SLC3A2 SLIRP SLTM SMAD3 SMN1 SMNDC1 SND1 SNRNP200 SNRNP40 SNRNP70 SNRPA SNRPA1 SNRPB SNRPC SNRPD1 SNRPD2 SNRPD3 SNRPE SNRPF SNTB2 SNU13 SNW1 SON SORBS2 SREK1 SRP14 SRP19 SRP54 SRP68 SRP72 SRP9 SRPRA SRRM1 SRRM2 SRRT SRSF1 SRSF10 SRSF11 SRSF2 SRSF3 SRSF4 SRSF5 SRSF6 SRSF7 SRSF9 SSB SSBP1 SSRP1 STAU1 STIP1 STRAP STRBP SUB1 SUCLG1 SUGP2 SUMO1 SUPT16H SUPT5H SUPT6H SYNCRIP TAF15 TAF9 TARDBP TARS1 TBL2 TCERG1 TCOF1 TES TFAM TFB2M TFRC THOC1 THOC2 THOC3 THRAP3 THUMPD1 TIA1 TIAL1 TMSB4X TNPO1 TNPO2 TNPO3 TNS1 TPD52L2 TPR TPT1 TRA2B TRAP1 TRIM25 TRIP6 TRMT10C TRMT11 TRMT112 TRMT1L TRMT61A TRNT1 TSFM TSLIG3A TSLIG3B TSN TSNAX TSR1 TST TUFM TWF2 TXN TXNL4A U2AF1 U2AF2 U2SURP UBA1 UBAP2L UBE2L3 UBFD1 UBTF UPF1 USO1 USP10 USP39 UTP14A UTP15 VARS1 WARS1 WARS2 WDR12 WDR3 WDR43 WDR5 XAB2 XPO1 XPO5 XPO7 XPOT XRCC5 XRCC6 XRN2 YARS1 YARS2 YBX1 YBX3 YTHDC2 YTHDF2 YTHDF3 YWHAE YWHAG YWHAZ ZC3H15 ZC3HAV1 ZFR ZRANB2 ZYX

Column: CNR2-6-e1886-s001.xlsx-Supplementary_Table_2-Unnamed_1
Genes (1481): AAR2 AARS1 AARS2 AARSD1 AATF ABCE1 ABCF1 ABT1 ACAA2 ACIN1 ACO1 ACTN4 ADAR ADARB1 ADAT1 ADAT2 ADAT3 ADD1 ADK AFF4 AGFG1 AGGF1 AGO1 AGO2 AGO3 AHNAK AIMP1 AIMP2 AKAP1 AKAP17A AKAP8 AKAP8L ALDH18A1 ALDH6A1 ALKBH1 ALKBH5 ALYREF ANG ANGEL1 ANGEL2 ANKHD1 ANKRD17 ANXA2 APEH APEX1 API5 APOBEC3B APOBEC3C APOBEC3F APOBEC3G APTX AQR ARCN1 ARHGEF1 ARHGEF28 ARL6IP4 ASCC1 ASCC3 ASH1L ASS1 ATP5F1A ATP5F1C ATXN2 ATXN2L AUH AZGP1 BAZ2A BAZ2B BCCIP BCLAF1 BCLAF3 BLM BMS1 BOP1 BRIX1 BTF3 BUD13 BYSL BZW1 BZW2 C11orf68 C1QBP C1orf35 C1orf52 C4BPA CACTIN CALR CANX CAPRIN1 CARHSP1 CARS1 CARS2 CASC3 CAST CAVIN1 CCAR1 CCAR2 CCDC124 CCDC137 CCDC47 CCDC59 CCDC86 CCDC9 CCDC9B CCNT1 CCT4 CCT6A CD2BP2 CDC40 CDC42EP4 CDC5L CDK5RAP1 CDK9 CEBPZ CELF1 CELF2 CHD2 CHD3 CHERP CHLSN CHTOP CIRBP CISD2 CKAP4 CLASRP CLK1 CLK2 CLK3 CLK4 CLNS1A CLP1 CMSS1 CMTR1 CNBP CNOT1 CNOT10 CNOT11 CNOT2 CNOT3 CNOT4 CNOT6L CNOT7 CNOT8 CNOT9 CNP COA6 COL14A1 CORO1A CPEB4 CPNE3 CPSF1 CPSF2 CPSF3 CPSF4 CPSF6 CPSF7 CRKL CRNKL1 CRYZ CSDE1 CSRP1 CSTB CSTF1 CSTF2 CSTF2T CSTF3 CTNNA1 CTU2 CWC15 CWC22 CWC27 CWF19L1 CWF19L2 DALRD3 DAP3 DARS1 DARS2 DAZAP1 DBR1 DCAF13 DCD DCN DCP1A DCP1B DCP2 DCPS DDX1 DDX10 DDX17 DDX18 DDX19A DDX19B DDX20 DDX21 DDX23 DDX24 DDX27 DDX28 DDX31 DDX39A DDX39B DDX3X DDX3Y DDX41 DDX42 DDX46 DDX47 DDX49 DDX5 DDX50 DDX51 DDX52 DDX54 DDX55 DDX56 DDX59 DDX6 DDX60 DEK DENR DGCR8 DHX15 DHX16 DHX29 DHX30 DHX32 DHX33 DHX34 DHX35 DHX36 DHX37 DHX38 DHX40 DHX57 DHX8 DHX9 DIAPH1 DICER1 DIMT1 DIS3 DIS3L DIS3L2 DKC1 DNAAF2 DNAJC17 DNAJC2 DNAJC21 DNMT1 DNTTIP2 DRG1 DRG2 DROSHA DSP DUS1L DUS2 DUS3L DUSP11 DUT DXO DYNC1H1 DYNC1LI1 DYNLL1 EARS2 EBNA1BP2 EDC3 EDC4 EDF1 EED EEF1A1 EEF1A2 EEF1AKMT2 EEF1B2 EEF1D EEF1E1 EEF1G EEF2 EEF2K EEFSEC EFL1 EFTUD2 EIF1 EIF1AD EIF1AX EIF1AY EIF1B EIF2A EIF2AK2 EIF2AK4 EIF2B1 EIF2B2 EIF2B3 EIF2B4 EIF2B5 EIF2D EIF2S1 EIF2S2 EIF2S3 EIF3A EIF3B EIF3C EIF3D EIF3E EIF3G EIF3H EIF3I EIF3J EIF3K EIF3L EIF3M EIF4A1 EIF4A2 EIF4A3 EIF4B EIF4E EIF4E2 EIF4E3 EIF4ENIF1 EIF4G1 EIF4G2 EIF4G3 EIF4H EIF5 EIF5A EIF5A2 EIF5B EIF6 ELAC2 ELAPOR1 ELAVL1 ELAVL2 EMG1 ENDOG ENO1 ENOX2 EPRS1 ERAL1 ERCC3 ERI1 ERI3 ERN1 ESF1 ESRP1 ESRP2 ESS2 ETF1 EWSR1 EXOG EXOSC1 EXOSC10 EXOSC2 EXOSC3 EXOSC4 EXOSC5 EXOSC6 EXOSC7 EXOSC8 EXOSC9 EZH2 EZR FAM120A FAM120B FAM120C FAM32A FARS2 FARSA FARSB FASN FASTKD1 FASTKD2 FASTKD3 FASTKD4 FASTKD5 FAU FBL FBLL1 FBXO17 FCF1 FDPS FIP1L1 FKBP3 FKBP4 FLNA FLYWCH2 FMR1 FNDC3A FNDC3B FRG1 FSAF1 FSCN1 FTO FTSJ1 FTSJ3 FUBP1 FUBP3 FUS FXR1 FXR2 FYTTD1 G3BP1 G3BP2 GANAB GAPDH GAR1 GARS1 GATB GATC GCFC2 GEMIN2 GEMIN4 GEMIN5 GEMIN6 GEMIN7 GEMIN8 GFM1 GFM2 GLE1 GLRX3 GNL1 GNL2 GNL3 GNL3L GOLGB1 GPATCH1 GPATCH11 GPATCH2 GPATCH4 GPATCH8 GPKOW GRB2 GRN GRSF1 GRWD1 GSPT1 GSPT2 GTF2E2 GTF2F1 GTPBP1 GTPBP10 GTPBP2 GTPBP3 GTPBP4 GUF1 H1-0 H1-2 H1-5 HABP4 HADHB HARS1 HARS2 HBP1 HBS1L HDGF HDLBP HEATR1 HELZ HELZ2 HEXIM1 HINT3 HLTF HMGB1 HMGB2 HNRNPA0 HNRNPA1 HNRNPA2B1 HNRNPA3 HNRNPAB HNRNPC HNRNPD HNRNPDL HNRNPF HNRNPH1 HNRNPH2 HNRNPH3 HNRNPK HNRNPL HNRNPLL HNRNPM HNRNPR HNRNPU HNRNPUL1 HNRNPUL2 HSP90AA1 HSP90AB1 HSPA1A HSPA8 HSPA9 HSPB1 HSPD1 HSPE1 HTATSF1 HUWE1 IARS1 IARS2 IFI16 IFIH1 IFIT1 IFIT2 IFIT3 IFIT5 IGF2BP1 IGF2BP2 IGF2BP3 IGHMBP2 ILF2 ILF3 IMMT IMP3 IMP4 IMPDH1 INTS1 INTS10 INTS11 INTS12 INTS2 INTS3 INTS4 INTS5 INTS6 INTS7 INTS8 INTS9 IPO11 IPO13 IPO4 IPO5 IPO7 IPO8 IPO9 IREB2 ISG20 ISG20L2 ISY1 KARS1 KAT8 KGD4 KHDRBS1 KHDRBS2 KHDRBS3 KHNYN KHSRP KIF1C KIN KMT2C KNOP1 KPNB1 KRI1 KRR1 KRT18 KTN1 LARP1 LARP1B LARP4 LARP4B LARP6 LARP7 LARS1 LARS2 LAS1L LCMT2 LENG9 LGALS1 LGALS3 LLPH LONP1 LRP1 LRPPRC LRRC47 LRRC59 LRRFIP1 LRRFIP2 LSG1 LSM1 LSM12 LSM14A LSM14B LSM2 LSM3 LSM4 LSM5 LSM6 LSM7 LTA4H LUC7L LUC7L2 LUC7L3 LYAR MAGOH MAGOHB MAK16 MAP4 MARF1 MARK2 MARS1 MARS2 MATR3 MAZ MBNL1 MCTS1 MDH2 MECP2 MEPCE METAP2 METTL1 METTL14 METTL16 METTL2B METTL3 METTL5 MEX3A MFAP1 MIF4GD MKI67 MKRN1 MKRN2 MOV10 MPHOSPH10 MPHOSPH6 MRM1 MRM2 MRM3 MRPL1 MRPL10 MRPL11 MRPL12 MRPL13 MRPL14 MRPL15 MRPL16 MRPL17 MRPL18 MRPL19 MRPL2 MRPL20 MRPL21 MRPL22 MRPL23 MRPL24 MRPL27 MRPL28 MRPL3 MRPL30 MRPL32 MRPL33 MRPL34 MRPL35 MRPL37 MRPL38 MRPL39 MRPL4 MRPL40 MRPL41 MRPL42 MRPL43 MRPL44 MRPL45 MRPL46 MRPL47 MRPL48 MRPL49 MRPL50 MRPL51 MRPL52 MRPL53 MRPL54 MRPL55 MRPL57 MRPL58 MRPL9 MRPS10 MRPS11 MRPS12 MRPS14 MRPS15 MRPS16 MRPS17 MRPS18A MRPS18B MRPS18C MRPS2 MRPS21 MRPS22 MRPS23 MRPS24 MRPS25 MRPS26 MRPS27 MRPS28 MRPS30 MRPS31 MRPS33 MRPS34 MRPS35 MRPS5 MRPS6 MRPS7 MRPS9 MRRF MRTO4 MSI1 MSI2 MSL3 MTCL1 MTDH MTERF4 MTFMT MTG1 MTIF2 MTIF3 MTO1 MTPAP MTREX MTRF1L MTRFR MVP MYBBP1A MYEF2 N4BP1 NAA15 NAA38 NAF1 NAP1L4 NARS1 NARS2 NAT10 NCBP1 NCBP2 NCBP3 NDUFV3 NELFE NFX1 NGDN NGRN NHP2 NIFK NIP7 NKRF NMD3 NME1 NOA1 NOB1 NOC2L NOC3L NOC4L NOL10 NOL11 NOL12 NOL3 NOL6 NOL7 NOL8 NOL9 NOLC1 NOM1 NONO NOP10 NOP14 NOP16 NOP2 NOP53 NOP56 NOP58 NOP9 NOSIP NOVA1 NPM1 NPM3 NQO1 NSA2 NSRP1 NSUN2 NSUN4 NSUN5 NUCLEOLIN NUDT16 NUDT16L1 NUDT21 NUFIP1 NUFIP2 NUP153 NUP35 NUP42 NUSAP1 NUTF2 NVL NXF1 NXF2 NXT1 NXT2 OAS2 OAS3 P4HB PA2G4 PABPC1 PABPC1L2A PABPC4 PABPC5 PABPN1 PAIP1 PAN2 PAN3 PAPOLA PARK7 PARN PARP1 PARP12 PARP4 PARS2 PATL1 PCBP1 PCBP2 PCF11 PDCD11 PDCD4 PDCD7 PDE12 PDIA3 PDIA4 PEBP1 PEG10 PELO PES1 PHAX PHF5A PHF6 PHRF1 PIH1D1 PIN4 PINX1 PKM PKN2 PLD6 PLEC PLRG1 PNN PNO1 PNPT1 POLDIP3 POLR1E POLR1G POLR2A POLR2B POLR2D POLR2E POLR2G POLR2H POLR2I POLR2J POLR2K POLR2L POLR3E POLRMT POP1 POP4 POP5 POP7 PPAN-P2RY11 PPHLN1 PPIA PPIB PPIE PPIG PPIH PPIL3 PPIL4 PPP1R10 PPP1R8 PPWD1 PQBP1 PRDX1 PRIM1 PRKDC PRKRA PRORP PRP4K PRPF18 PRPF19 PRPF3 PRPF31 PRPF38A PRPF38B PRPF39 PRPF4 PRPF40A PRPF40B PRPF6 PRPF8 PRR3 PRRC2B PRRC2C PSIP1 PSMA1 PSMA6 PSMC1 PSMD4 PSPC1 PTBP1 PTBP2 PTBP3 PTCD1 PTCD2 PTCD3 PTGES3 PTPN1 PTRH1 PTRH2 PTRHD1 PUF60 PUM1 PUM2 PUM3 PURA PURB PUS1 PUS10 PUS3 PUS7 PUS7L PUSL1 PWP2 PYM1 QKI QRSL1 QTRT1 QTRT2 R3HCC1 R3HCC1L R3HDM1 RACK1 RAE1 RALY RAMAC RAN RANBP2 RANBP6 RARS1 RARS2 RAVER1 RAVER2 RBBP6 RBFOX2 RBM10 RBM12 RBM12B RBM14 RBM15 RBM15B RBM17 RBM19 RBM22 RBM25 RBM26 RBM27 RBM28 RBM3 RBM33 RBM34 RBM39 RBM4 RBM41 RBM42 RBM45 RBM47 RBM4B RBM5 RBM6 RBM7 RBM8A RBMS1 RBMS2 RBMX RBMX2 RBMXL1 RBMY1B RBPMS RC3H1 RC3H2 RCC1L RCC2 RCL1 RDX RECQL RECQL4 RECQL5 REPIN1 REXO2 REXO4 RIDA RIGI RIOK1 RIOK2 RIOK3 RNASE2 RNASE3 RNASE4 RNASEH1 RNASEH2A RNASEH2B RNASEH2C RNASEL RNASET2 RNF113A RNGTT RNH1 RNMT RNPC3 RNPS1 RO60 RPF1 RPF2 RPL10 RPL10A RPL11 RPL12 RPL13 RPL13A RPL14 RPL15 RPL17 RPL18 RPL18A RPL19 RPL21 RPL22 RPL22L1 RPL23 RPL23A RPL24 RPL26 RPL26L1 RPL27 RPL27A RPL28 RPL29 RPL3 RPL30 RPL31 RPL32 RPL34 RPL35 RPL35A RPL36 RPL36A RPL36AL RPL37 RPL37A RPL38 RPL39 RPL3L RPL4 RPL5 RPL6 RPL7 RPL7A RPL7L1 RPL8 RPL9 RPLP0 RPLP1 RPLP2 RPN1 RPP14 RPP21 RPP25L RPP30 RPP38 RPP40 RPS10 RPS11 RPS12 RPS13 RPS14 RPS15 RPS15A RPS16 RPS17 RPS18 RPS19 RPS19BP1 RPS2 RPS20 RPS21 RPS23 RPS24 RPS25 RPS26 RPS27 RPS27A RPS27L RPS28 RPS29 RPS3 RPS3A RPS4X RPS4Y1 RPS5 RPS6 RPS7 RPS8 RPS9 RPSA RPUSD2 RPUSD3 RPUSD4 RRBP1 RRP1 RRP12 RRP15 RRP1B RRP7A RRP8 RRP9 RRS1 RSL1D1 RSL24D1 RSRC1 RTCA RTCB RTF1 RTN4 RTRAF RUVBL1 RUVBL2 S100A16 S100A4 SAFB SAFB2 SAMD4A SAMD4B SAMHD1 SAP18 SARNP SARS2 SART1 SART3 SBDS SCAF1 SCAF11 SCAF4 SCAF8 SCG3 SEC23IP SEC61B SEC63 SECISBP2 SECISBP2L SERBP1 SERPINH1 SETD1A SETD1B SETD7 SETX SF1 SF3A1 SF3A2 SF3A3 SF3B1 SF3B2 SF3B3 SF3B4 SF3B5 SF3B6 SFPQ SFSWAP SHQ1 SIDT1 SIDT2 SKIC2 SKIC8 SLBP SLC16A3 SLC25A5 SLC3A2 SLC4A1AP SLIRP SLTM SLU7 SMAD1 SMAD2 SMAD3 SMAD4 SMAD5 SMG1 SMG5 SMG6 SMG7 SMG8 SMG9 SMN1 SMNDC1 SND1 SNIP1 SNRNP200 SNRNP27 SNRNP35 SNRNP40 SNRNP70 SNRPA SNRPA1 SNRPB SNRPB2 SNRPC SNRPD1 SNRPD2 SNRPD3 SNRPE SNRPF SNRPG SNTB2 SNU13 SNUPN SNW1 SON SORBS2 SPATS2 SPATS2L SPEN SPOUT1 SRA1 SRBD1 SREK1 SRFBP1 SRP14 SRP19 SRP54 SRP68 SRP72 SRP9 SRPK2 SRPRA SRRM1 SRRM2 SRRT SRSF1 SRSF10 SRSF11 SRSF2 SRSF3 SRSF4 SRSF5 SRSF6 SRSF7 SRSF8 SRSF9 SSB SSBP1 SSRP1 SSU72 STAU1 STAU2 STIP1 STRAP STRBP STXBP1 SUB1 SUCLG1 SUGP1 SUGP2 SUMO1 SUPT16H SUPT4H1 SUPT5H SUPT6H SUPV3L1 SURF6 SUZ12 SYF2 SYMPK SYNCRIP SYNE1 TAF15 TAF9 TARBP1 TARDBP TARS1 TARS2 TARS3 TASOR TBL2 TBL3 TCERG1 TCF20 TCOF1 TDRD1 TDRD3 TDRD7 TDRKH TEFM TENT4B TEP1 TES TFAM TFB1M TFB2M TFIP11 TFRC THG1L THOC1 THOC2 THOC3 THOC5 THOC6 THOC7 THRAP3 THUMPD1 THUMPD2 THUMPD3 TIA1 TIAL1 TMSB4X TNPO1 TNPO2 TNPO3 TNRC6B TNS1 TOE1 TOP1 TOP3B TPD52L2 TPR TPT1 TRA2A TRA2B TRAP1 TRIM21 TRIM25 TRIM39 TRIM56 TRIP6 TRIT1 TRMT1 TRMT10A TRMT10C TRMT11 TRMT112 TRMT13 TRMT1L TRMT2A TRMT5 TRMT6 TRMT61A TRMT61B TRMU TRNAU1AP TRNT1 TRPT1 TRUB1 TRUB2 TSEN15 TSEN2 TSEN34 TSEN54 TSFM TSLIG3A TSLIG3B TSLIG3C TSN TSNAX TSR1 TSR2 TST TTF2 TUFM TUT1 TUT4 TUT7 TWF2 TXN TXNL4A TXNL4B TYW1 TYW5 U2AF1 U2AF2 U2SURP UBA1 UBA52 UBAP2 UBAP2L UBE2I UBE2L3 UBFD1 UBTF UCHL5 UNK UPF1 UPF2 UPF3A UPF3B URB1 URB2 URM1 USO1 USP10 USP36 USP39 UTP11 UTP14A UTP15 UTP18 UTP20 UTP23 UTP25 UTP3 UTP4 UTP6 VARS1 VARS2 WARS1 WARS2 WBP4 WDR12 WDR3 WDR36 WDR4 WDR43 WDR46 WDR5 WDR6 WDR75 WDR83 WRAP53 WRN XAB2 XPO1 XPO4 XPO5 XPO6 XPO7 XPOT XRCC5 XRCC6 XRN1 XRN2 YARS1 YARS2 YBX1 YBX3 YRDC YTHDC1 YTHDC2 YTHDF1 YTHDF2 YTHDF3 YWHAE YWHAG YWHAZ ZC3H11A ZC3H13 ZC3H14 ZC3H15 ZC3H18 ZC3H4 ZC3H6 ZC3H7A ZC3H7B ZC3H8 ZC3HAV1 ZC3HAV1L ZC3HC1 ZCCHC17 ZCCHC24 ZCCHC3 ZCCHC8 ZCRB1 ZFC3H1 ZFP36L1 ZFR ZGPAT ZMAT2 ZNF326 ZNF346 ZNF385A ZNF579 ZNF598 ZNF622 ZNF638 ZNFX1 ZNHIT6 ZRANB2 ZRSR2 ZYX

Column: CNR2-6-e1886-s001.xlsx-Supplementary_Table_2-Unnamed_2
Genes (1227): A1CF AAR2 AARS1 AARS2 AARSD1 AATF ABCE1 ABCF1 ACAA2 ACIN1 ACO1 ACTN4 ADAR ADARB1 ADD1 ADK AGFG1 AGO1 AGO2 AGO3 AHNAK AIMP1 AIMP2 AKAP1 AKAP17A AKAP8 AKAP8L ALDH18A1 ALDH6A1 ALKBH5 ALYREF ANG ANGEL2 ANKHD1 ANKRD17 APEH APEX1 API5 APOBEC2 APOBEC3C APOBEC3G APTX AQR ARCN1 ARHGEF1 ARL6IP4 ASCC1 ASCC3 ASS1 ATP5F1A ATP5F1C ATXN2 ATXN2L AUH AZGP1 BCCIP BCLAF1 BMS1 BOP1 BRIX1 BST2 BTF3 BYSL BZW1 BZW2 C11orf68 C1QBP C4BPA CACTIN CALR CANX CAPRIN1 CARHSP1 CARS1 CARS2 CAST CAVIN1 CCAR1 CCAR2 CCDC124 CCDC47 CCDC86 CCDC9 CCDC9B CCT4 CCT6A CD2BP2 CDC40 CDC42EP4 CDC5L CDK9 CEBPZ CELF1 CELF2 CHD2 CHD3 CHERP CHLSN CHTOP CIRBP CISD2 CKAP4 CLK3 CLNS1A CLP1 CMSS1 CMTR1 CNBP CNOT1 CNOT10 CNOT11 CNOT2 CNOT3 CNOT7 CNOT8 CNOT9 CNP COA6 COL14A1 CORO1A CPNE3 CPSF1 CPSF2 CPSF3 CPSF4 CPSF6 CPSF7 CRKL CRNKL1 CRYZ CSDE1 CSRP1 CSTB CSTF1 CSTF2 CSTF2T CSTF3 CTIF CTNNA1 CWC15 CWC22 CWC27 CWF19L1 DAP3 DARS1 DARS2 DAZAP1 DBR1 DCN DCP1A DCP1B DCPS DDX1 DDX10 DDX17 DDX18 DDX19A DDX19B DDX20 DDX21 DDX23 DDX24 DDX27 DDX28 DDX31 DDX39A DDX39B DDX3X DDX3Y DDX41 DDX42 DDX46 DDX47 DDX49 DDX5 DDX50 DDX51 DDX52 DDX54 DDX55 DDX56 DDX59 DDX6 DDX60 DEK DENR DHX15 DHX16 DHX29 DHX30 DHX32 DHX36 DHX37 DHX38 DHX40 DHX57 DHX8 DHX9 DIAPH1 DICER1 DIMT1 DIS3 DIS3L2 DKC1 DNAJC17 DNAJC2 DNAJC21 DNMT1 DNTTIP2 DRG1 DRG2 DSP DUS1L DUS3L DUT DXO DYNC1H1 DYNC1LI1 DYNLL1 EARS2 EBNA1BP2 EDC3 EDC4 EDF1 EEF1A2 EEF1B2 EEF1D EEF1E1 EEF1G EEF2 EEFSEC EFL1 EFTUD2 EIF1 EIF1AX EIF1AY EIF1B EIF2A EIF2AK2 EIF2AK4 EIF2B1 EIF2B2 EIF2B3 EIF2B4 EIF2B5 EIF2D EIF2S1 EIF2S2 EIF3A EIF3B EIF3D EIF3E EIF3G EIF3H EIF3I EIF3J EIF3K EIF3L EIF3M EIF4A1 EIF4A2 EIF4A3 EIF4B EIF4E EIF4E2 EIF4ENIF1 EIF4G1 EIF4G2 EIF4G3 EIF4H EIF5 EIF5A EIF5B EIF6 ELAC2 ELAPOR1 ELAVL1 EMG1 ENDOG ENO1 EPRS1 ERAL1 ERI3 ERN1 ESRP1 ESRP2 ETF1 EWSR1 EXOG EXOSC10 EXOSC2 EXOSC3 EXOSC4 EXOSC5 EXOSC6 EXOSC7 EXOSC8 EXOSC9 EZR FAM120A FAM120B FAM120C FARS2 FARSA FARSB FASN FASTKD2 FASTKD4 FASTKD5 FAU FBL FBLL1 FCF1 FDPS FIP1L1 FKBP3 FKBP4 FLNA FLYWCH2 FMR1 FNDC3A FNDC3B FSCN1 FTO FTSJ3 FUBP1 FUBP3 FUS FXR1 FXR2 FYTTD1 G3BP1 G3BP2 GANAB GAPDH GAR1 GARS1 GATB GATC GCFC2 GEMIN2 GEMIN4 GEMIN5 GFM1 GFM2 GLE1 GLRX3 GNL1 GNL2 GNL3 GOLGB1 GPATCH8 GPKOW GRB2 GRN GRSF1 GRWD1 GSPT1 GSPT2 GTF2E2 GTF2F1 GTPBP1 GTPBP10 GTPBP3 GTPBP4 GUF1 H1-0 H1-2 H1-5 HADHB HARS1 HARS2 HBS1L HDGF HDLBP HEATR1 HELZ2 HERC5 HEXIM1 HINT3 HLTF HMGB1 HMGB2 HNRNPA0 HNRNPA2B1 HNRNPA3 HNRNPAB HNRNPC HNRNPD HNRNPDL HNRNPF HNRNPH1 HNRNPH2 HNRNPH3 HNRNPK HNRNPL HNRNPLL HNRNPM HNRNPR HNRNPU HNRNPUL1 HNRNPUL2 HSP90AA1 HSP90AB1 HSPA8 HSPA9 HSPB1 HSPD1 HSPE1 HTATSF1 HUWE1 IARS1 IARS2 IFI16 IFIH1 IFIT1 IFIT2 IFIT3 IFIT5 ILF2 ILF3 IMMT IMP3 IMPDH1 INTS1 INTS10 INTS2 INTS3 INTS4 INTS5 INTS6 INTS7 INTS8 INTS9 IPO11 IPO13 IPO4 IPO5 IPO7 IPO8 IPO9 IREB2 ISY1 KARS1 KAT8 KGD4 KHDRBS1 KHDRBS3 KHNYN KHSRP KIF1C KPNB1 KRI1 KRR1 KRT18 KTN1 LARP1 LARP4 LARP4B LARP7 LARS1 LARS2 LAS1L LENG9 LGALS1 LGALS3 LONP1 LRP1 LRPPRC LRRC47 LRRC59 LRRFIP1 LRRFIP2 LSG1 LSM1 LSM12 LSM14A LSM14B LSM2 LSM3 LSM4 LSM5 LSM6 LSM7 LTA4H LUC7L LUC7L3 LYAR MAGOH MAK16 MAP4 MARK2 MARS1 MARS2 MATR3 MBNL1 MCTS1 MDH2 MECP2 MEPCE METAP2 METTL1 METTL14 METTL16 METTL3 MFAP1 MIF4GD MKRN2 MOV10 MPHOSPH10 MRM1 MRM3 MRPL1 MRPL10 MRPL11 MRPL12 MRPL13 MRPL14 MRPL15 MRPL16 MRPL17 MRPL18 MRPL19 MRPL2 MRPL20 MRPL21 MRPL22 MRPL23 MRPL24 MRPL27 MRPL28 MRPL3 MRPL30 MRPL32 MRPL34 MRPL35 MRPL37 MRPL38 MRPL39 MRPL4 MRPL40 MRPL41 MRPL42 MRPL43 MRPL44 MRPL45 MRPL46 MRPL47 MRPL48 MRPL49 MRPL50 MRPL52 MRPL53 MRPL54 MRPL55 MRPL57 MRPL58 MRPL9 MRPS10 MRPS11 MRPS12 MRPS14 MRPS15 MRPS16 MRPS17 MRPS18A MRPS18B MRPS18C MRPS2 MRPS21 MRPS22 MRPS23 MRPS24 MRPS25 MRPS26 MRPS27 MRPS28 MRPS30 MRPS31 MRPS33 MRPS34 MRPS35 MRPS5 MRPS6 MRPS7 MRPS9 MRRF MRTO4 MSI2 MTDH MTERF4 MTFMT MTG1 MTIF2 MTIF3 MTPAP MTREX MVP MYBBP1A MYEF2 N4BP1 NAA15 NAA38 NAP1L4 NARS1 NARS2 NAT10 NCBP1 NCBP2 NCBP3 NDUFV3 NELFE NGDN NHP2 NIFK NIP7 NMD3 NME1 NOB1 NOC2L NOC3L NOC4L NOL10 NOL11 NOL3 NOL6 NOL7 NOL9 NOLC1 NONO NOP10 NOP14 NOP16 NOP2 NOP53 NOP56 NOP58 NOP9 NOSIP NPM1 NPM3 NQO1 NSA2 NSUN2 NSUN4 NSUN5 NSUN6 NUCLEOLIN NUDT16 NUDT16L1 NUDT21 NUFIP2 NUP153 NUP35 NUP42 NUTF2 NVL NXF1 NXF2 OAS1 OAS2 OAS3 OASL P4HB PA2G4 PABPC4 PABPN1 PAIP1 PAIP2 PAPOLA PARK7 PARN PARP1 PARP12 PARP4 PARS2 PATL1 PCBP1 PCBP2 PCF11 PDCD11 PDCD4 PDE12 PDIA3 PDIA4 PEBP1 PELO PES1 PHAX PHF5A PIH1D1 PIN4 PKM PKN2 PLEC PLRG1 PNN PNO1 PNPT1 POLDIP3 POLR1G POLR2A POLR2B POLR2D POLR2E POLR2G POLR2H POLR2I POLR2L POLR3E POLRMT POP1 POP7 PPAN PPIA PPIB PPIE PPIG PPIH PPIL3 PPIL4 PPP1R10 PPP1R8 PPWD1 PQBP1 PRDX1 PRKDC PRKRA PRORP PRP4K PRPF18 PRPF19 PRPF3 PRPF31 PRPF38A PRPF38B PRPF39 PRPF4 PRPF40A PRPF6 PRPF8 PRRC2C PSIP1 PSMA1 PSMA6 PSMC1 PSMD4 PSPC1 PTBP1 PTBP2 PTBP3 PTCD1 PTCD3 PTGES3 PTPN1 PTRH1 PTRH2 PTRHD1 PUF60 PUM1 PUM2 PUM3 PURA PURB PUS1 PUS7 PWP2 PYM1 QKI QRSL1 QTRT1 QTRT2 RACK1 RAE1 RALY RAN RANBP2 RANBP6 RARS1 RARS2 RAVER1 RAVER2 RBBP6 RBM10 RBM12 RBM12B RBM14 RBM15 RBM15B RBM17 RBM19 RBM22 RBM25 RBM26 RBM27 RBM28 RBM3 RBM33 RBM34 RBM39 RBM4 RBM42 RBM45 RBM47 RBM4B RBM5 RBM7 RBM8A RBMS1 RBMX RBMXL1 RBPMS RCC1L RCC2 RCL1 RDX RECQL REPIN1 REXO2 RIDA RIGI RNASE2 RNASE3 RNASE4 RNASE6 RNASEH2A RNASEH2B RNASEH2C RNASEL RNASET2 RNF113A RNH1 RNMT RNPC3 RNPS1 RO60 RPF1 RPF2 RPL10 RPL10A RPL11 RPL12 RPL13 RPL13A RPL14 RPL15 RPL17 RPL18 RPL18A RPL19 RPL21 RPL22 RPL22L1 RPL23 RPL23A RPL24 RPL26 RPL26L1 RPL27 RPL27A RPL28 RPL29 RPL3 RPL30 RPL31 RPL32 RPL34 RPL35 RPL35A RPL36 RPL36AL RPL37A RPL38 RPL4 RPL5 RPL6 RPL7 RPL7A RPL7L1 RPL8 RPL9 RPLP1 RPLP2 RPN1 RPP25L RPP30 RPP38 RPP40 RPS10 RPS11 RPS12 RPS13 RPS14 RPS15 RPS15A RPS16 RPS18 RPS19 RPS2 RPS20 RPS21 RPS23 RPS24 RPS25 RPS27 RPS27A RPS27L RPS28 RPS29 RPS3 RPS3A RPS4X RPS4Y1 RPS5 RPS6 RPS7 RPS8 RPS9 RPSA RPUSD3 RRBP1 RRP1 RRP12 RRP15 RRP1B RRP7A RRP8 RRP9 RRS1 RSL1D1 RTCA RTCB RTF1 RTN4 RTRAF RUVBL1 RUVBL2 S100A16 S100A4 SAFB SAFB2 SAMD4B SAMHD1 SAP18 SARNP SARS2 SART1 SART3 SBDS SCAF1 SCAF11 SCAF4 SCAF8 SEC23IP SEC61B SEC63 SEPSECS SERBP1 SERPINH1 SETD1A SETD7 SETX SF1 SF3A1 SF3A2 SF3A3 SF3B1 SF3B2 SF3B3 SF3B4 SF3B5 SFPQ SIDT1 SIDT2 SKIC2 SKIC8 SLC25A5 SLC3A2 SLC4A1AP SLIRP SLTM SMAD1 SMAD2 SMAD3 SMAD4 SMG1 SMG5 SMG8 SMG9 SMN1 SMNDC1 SND1 SNRNP200 SNRNP40 SNRNP70 SNRPA SNRPA1 SNRPB2 SNRPC SNRPD1 SNRPD2 SNRPD3 SNRPE SNRPF SNTB2 SNU13 SNW1 SON SORBS2 SPATS2L SPOUT1 SRA1 SRBD1 SREK1 SRP14 SRP19 SRP54 SRP68 SRP72 SRP9 SRPK2 SRPRA SRRM1 SRRM2 SRRT SRSF1 SRSF10 SRSF11 SRSF2 SRSF3 SRSF4 SRSF5 SRSF6 SRSF7 SRSF9 SSB SSBP1 SSRP1 SSU72 STAU1 STAU2 STIP1 STRAP STRBP STXBP1 SUB1 SUCLG1 SUGP2 SUMO1 SUPT16H SUPT4H1 SUPT5H SUPT6H SUPV3L1 SURF6 SUZ12 SYF2 SYMPK SYNCRIP SYNE1 TAF15 TARBP1 TARDBP TARS1 TARS2 TARS3 TASOR TBL2 TBL3 TCERG1 TCF20 TCOF1 TDRD1 TDRD7 TDRKH TEFM TEP1 TES TFAM TFB1M TFB2M TFIP11 TFRC THOC1 THOC2 THOC3 THOC5 THOC6 THOC7 THRAP3 THUMPD1 THUMPD3 TIA1 TIAL1 TLR3 TMSB4X TNPO1 TNPO2 TNPO3 TNRC6B TNS1 TOP1 TPD52L2 TPR TPT1 TRA2A TRA2B TRAP1 TRIM21 TRIM25 TRIM56 TRIP6 TRMT1 TRMT10C TRMT11 TRMT112 TRMT1L TRMT2A TRMT5 TRMT6 TRMT61A TRMT61B TRMU TRNT1 TRPT1 TRUB1 TSEN34 TSFM TSLIG3A TSLIG3B TSLIG3C TSN TSNAX TSR1 TSR2 TST TUFM TUT1 TUT4 TUT7 TWF2 TXN TXNL4A U2AF2 U2SURP UBA1 UBAP2 UBAP2L UBE2I UBE2L3 UBFD1 UBTF UCHL5 UNK UPF1 UPF2 URB1 URB2 URM1 USO1 USP10 USP39 UTP14A UTP15 UTP18 UTP20 UTP25 UTP3 UTP4 UTP6 VARS1 VARS2 WARS1 WARS2 WDR12 WDR3 WDR36 WDR4 WDR43 WDR46 WDR5 WDR6 WDR75 WRAP53 WRN XAB2 XPO1 XPO4 XPO5 XPO6 XPO7 XPOT XRCC5 XRCC6 XRN1 XRN2 YARS1 YARS2 YBX1 YBX3 YRDC YTHDC2 YTHDF2 YTHDF3 YWHAE YWHAG YWHAZ ZC3H11A ZC3H13 ZC3H14 ZC3H15 ZC3H18 ZC3H4 ZC3H7A ZC3H7B ZC3HAV1 ZC3HAV1L ZC3HC1 ZCCHC8 ZFR ZNF326 ZNF598 ZNF622 ZNF638 ZNFX1 ZRANB2 ZYX
